Paper: PMC2673716
Gene lists read by software from the paper's tables and supplementary files (Rummagene). Names were converted to human gene symbols, whatever the organism studied; row order is not kept.

Column: v1.xml-Table_2-Marker
Genes (64): APC BRCA1 BRCA2 CADM1 CALCA CAV1 CCNA1 CCND2 CDH1 CDH13 CDKN2A CDKN2B CHFR COXFA4L3 CTNNB1 DAPK1 DLC1 ESR1 FANCF FHIT GSTP1 HIC1 HLTF HS3ST2 HSPA2 LHFPL4 MGMT MLH1 MT-CO2 MT1G MYOD1 NOL4 PGR POU2F3 PRDM2 PTEN RARB RASSF1 RB1 ROBO1 ROBO3 RPRM RRAD RUNX3 SCGB3A1 SFN SFRP1 SLIT1 SLIT2 SLIT3 SOCS1 SOCS2 SOCS3 SPARC SYK TERT TFPI2 THBS1 TIMP2 TIMP3 TP73 TWIST1 VHL ZMYND10

Column: v1.xml-Table_3-Gene
Genes (12): APC CDH1 CDKN2A DAPK1 ESR1 FHIT HIC1 MGMT MLH1 RARB RASSF1 TIMP3
